Gene lists read by software from the paper's tables and supplementary files (Rummagene). Names were converted to human gene symbols, whatever the organism studied; row order is not kept.

Genes (5): IL10, IL11, IL3, IL5, IL6
Column: 1756-8722-6-61.pdf-3-Cytokines

Paper: PMC3765446
